Paper: PMC12781457
Source: Rummagene, which extracts columns of genes from supplementary tables. Genes are given as human symbols even where the study used another organism, and not in the table's order.

Column: 12885_2025_15319_MOESM1_ESM.docx-5-Supplementary_Table_6_Endogenous_controls_and_voltage-gated_sodium_channel_gene_Taqman_assays_2
Genes (42): MT-ATP6, ELF1, SCN1B, POP4, ACTB, SCN3A, CDKN1B, HPRT1, CDKN1A, RPLP0, TBP, SCN2A, SCN4A, SCN4B, HMBS, PPIA, PSMC4, MRPL19, PUM1, PGK1, SCN8A, ABL1, RPS17, TFRC, PES1, RPL37A, SCN2B, UBC, B2M, IPO8, RPL30, SCN3B, POLR2A, GADD45A, GUSB, SCN9A, GAPDH, CASC3, SCN1A, YWHAZ, EIF2B1, SCN5A
